Paper: PMC8049494
Source: Rummagene, which extracts columns of genes from supplementary tables. Genes are given as human symbols even where the study used another organism, and not in the table's order.

Column: pgen.1009112.s033.xlsx-Summary_of_genetic_interactions-Unnamed_1; pgen.1009112.s033.xlsx-Phenotype_change-Unnamed_1
Caption: **S3 File**  Summary of genetic interactions identified with 16p12.1 homologs in Drosophila.This file details the genes that modulated the phenotypes of the 16p12.1 homologs, as well as the genetic interactions identified in this study.(XLSX)  Click here for additional data file
Genes (71): ACTN1 ADCY7 ARID1B ASPM AURKB CACNA1A CADPS CAPN9 CASP7 CBX1 CDR2 CEP135 CHAF1B CHD3 CHD8 CNGA2 CRYAA CTSE DHRS11 DMD DNAH10 DNAH7 DPM1 DSCAM DST ESPN FSCN2 GNS GRIK1 HSPA1A KCTD13 KDM4C LAMC3 MAPK3 MECOM METTL6 MOSMO MT-CO1 MT-CO2 MT-ND2 MT-ND3 MT-ND4 MYO15A MYO5A MYO7A NALCN NRXN1 OPRL1 PDE11A PDLIM5 PEX1 PHF7 POLR3E PSMD1 PTEN PYGM RAPGEF6 REELD1 SCN2A SCN8A SETD5 SHANK3 SLC6A1 TAF12 TRRAP TTF2 UBE3A UQCRC2 WNT5B WNT7B WNT9B

Column: pgen.1009112.s031.xlsx-Stock_list--Second-hit_homologs-Unnamed_1
Caption: **S1 File**  Stock list and genotypes of Drosophila lines used in the study.This file details genotypes of tissue-specific drivers, and stock centers, stock numbers and genotypes of RNAi used to knock down the four 16p12.1 homologs, as well as RNAi, mutant, or overexpression lines for homologs of “second-hit” genes and genes within conserved neurodevelopmental pathways. Genotypes of recombinant lines of 16p12.1 homologs crossed with interacting genes are also detailed, as well as the individual controls used for each experiment. Details of the number of homologs, fly lines, and crosses used for all interaction experiments are also provided. BDSC: Bloomington Drosophila Stock Center, VDRC: Vienna Drosophila Resource Center.(XLSX)  Click here for additional data file
Genes (72): ACTN1 ADCY7 ARID1B ASPM AURKB CACNA1A CADPS CAPN9 CASP7 CBX1 CEP135 CHAF1B CHD3 CHD8 CHRNA7 CNGA2 CRYAA CRYAB CTSE DHRS11 DMD DNAH10 DNAH7 DPM1 DSCAM DSCAML1 DST ESPN FSCN2 GNS GRIK1 HSPA1A KCTD13 KDM4C LAMC3 MAPK3 MECOM METTL6 MT-CO1 MT-CO2 MT-ND2 MT-ND3 MT-ND4 MYC MYO15A MYO5A MYO7A NALCN NRXN1 OPRL1 PDE11A PDLIM5 PEX1 PHF7 PSMD1 PTEN PYGM RAPGEF6 REELD1 SCN2A SCN8A SETD5 SHANK3 SLC6A1 TAF12 TRRAP TTF2 UBE3A USP45 WNT5B WNT7B WNT9B

Column: pgen.1009112.s032.xlsx-Cen_diff_exp_genes-Unnamed_6
Caption: **S2 File**  Differentially expressed genes and Gene Ontology enrichments for knockdown of 16p12.1 homologs.List of differentially expressed genes, defined as log-fold change >1 or <-1 and false discovery rate (FDR) <0.05 (Benjamini-Hochberg correction), following RNA sequencing of Drosophila fly heads with Elav-GAL4-mediated knockdown of the four 16p12.1 homologs. Human homologs of differentially-expressed fly genes were identified using DIOPT [24]. Enriched Gene Ontology (GO) and PantherDB terms are also provided for differentially-expressed fly genes and their human homologs.(XLSX)  Click here for additional data file
Genes (40): ABCG2 ACE ACYP1 ADK C15orf61 CATIP CDR2L CRY2 CTR9 DNAH10 EPS8L2 FAM161A FANCI GNS GRID1 HAO1 HIBADH HIGD1C HSPA1B HSPB2 IFT140 KEL LIPC MCM8 METTL6 MRE11 MRPL37 NINJ2 NT5E PCK2 PGGHG PGLYRP4 PRSS56 SARDH SLC28A2 SLC30A2 SLC6A11 TADA1 TEKT4 TWSG1

Column: pgen.1009112.s032.xlsx-CG14182_diff_exp_genes-DIOPT_human_homologs
Genes (84): ACAA2 ACADS ACE ACOX1 ACP3 ACSBG2 ADGRG7 AHCY AMY2B APMAP APOB ASIC5 C19orf12 CATIP CD109 CENPE CEP192 CFAP161 CROCC CRY2 CTSS DAO DHRS11 DNAH10 DOLK DRC11 DSCC1 ENKUR EPS8L2 FAM161A FANCI GALM GCK GGH GLYATL3 GNMT GNRHR GNS GPAM GRID1 IVD IYD KEL LIPI LYZ LYZL1 MCM8 METTL6 MIS12 NOP56 NOP58 NPC2 NT5E NXF1 ODC1 PAH PHF7 PIGN PLPP1 PNLIP POP4 PRSS12 PRSS56 PTGS2 RNF150 SARDH SATL1 SCARB1 SELENOH SERPINC1 SKP1 SLC28A2 SLC30A2 SLC3A1 SMOX SNU13 SPDL1 STING1 SV2B TADA1 TEKT4 TTLL8 UPP1 WIF1

Column: pgen.1009112.s032.xlsx-Sin_diff_exp_genes-DIOPT_human_homologs
Genes (393): AASDH AASS ABCB1 ABCC4 ABCG1 ABCG5 ABTB2 ACE ACOT13 ACOX1 ACSBG2 ACSF2 ACSF3 ACTB ACTN2 ACY1 ADGRG7 ADK AGPAT2 AGXT2 AIFM3 AK3 ALDH6A1 ALPL ANKLE1 ANLN ANO10 ANOS1 ANXA11 APOB APOD ARAP3 ARG2 ARPC3 ARRDC1 ARSI ASIC5 ASPH ASPM ASRGL1 ASS1 ATF6 ATOH7 ATP1B1 ATP2A1 ATP5F1B ATP5IF1 ATP5MG BBOX1 BCAN BEST2 BLMH BNC2 BPGM BTBD19 C1GALT1 CA10 CA4 CACNA2D4 CAPSL CASP2 CASP7 CC2D2A CCNB1 CD109 CD63 CDCA8 CDHR5 CDK1 CEBPD CEL CENPE CEP290 CFAP43 CFAP52 CFAP91 CGAS CHAF1B CHD3 CHDH CHIA CHRFAM7A CHRNA2 CHTF18 CIP2A CIT CNGA2 CORIN COTL1 COX7A1 CPB1 CREG1 CRY2 CRYAB CSAD CSMD3 CSRP3 CTSS CYCS CYP24A1 CYP3A4 CYP4F3 CYP4V2 DBI DCPH1 DHDH DHRS11 DHTKD1 DKC1 DMRT3 DNAH10 DNAH7 DNAI4 DNAI7 DNAJC22 DPM3 DUOX1 ECI2 EFHC2 ELOVL7 ENGASE ENKUR EPHX1 EPS8L2 ERI2 ESPN EXD1 FAH FANCI FAR1 FASN FAT4 FBXL7 FH FIBCD1 FJX1 FKBP2 FLT1 FOXA2 FOXL1 FRRS1 FST FTMT GADD45G GALR1 GAPDH GCH1 GCN1 GCNA GFPT2 GIPC3 GLB1L GLIS3 GLRB GLS GLYATL3 GNPAT GPCPD1 GPD2 GPX4 GRID1 GRM3 GRXCR1 GSTT2 GTPBP1 GTPBP3 GTSF1L HEATR1 HIGD1C HPD HPGD HPGDS HPSE2 HSD17B8 HSPE1 IDS IFI30 IFT54 IGFALS IL16 INCENP INO80B INS INTU IQUB ITGA4 JAG1 KCNAB2 KCNK18 KEL KIAA1217 KIF11 KLHL5 L2HGDH LAMC1 LCTL LHFPL2 LHFPL4 LIPA LIPF LIPG LITAF LOXL3 LPIN3 LRP2 LRP3 LRRC20 LRRC28 LYZ LYZL1 LYZL6 LZTS2 MAD2L1BP MAF1 MAN2B1 MAPRE2 MBLAC1 MDN1 ME1 MELTF METTL4 METTL6 MEX3B MFSD8 MGST1 MOGAT2 MORN5 MUC17 MYH1 MYH7 MYO15A MYO19 MYO1D NAGA NCDN NDC80 NDUFA5 NEK2 NENF NFKB1 NFKBIA NME5 NOCT NOL4L NPC2 NPEPL1 NPTX2 NR2E1 NR6A1 NT5E ODC1 OPLAH ORC1 OVGP1 P4HA1 PACRG PAK1IP1 PAMR1 PAQR3 PCK2 PDGFRB PDXK PEBP1 PEX11G PGLYRP1 PHF7 PI15 PIGN PIGW PKM PLA2G15 PLA2G3 PLB1 PLPP1 PLPP2 PNPO PPP1R3C PPP1R3D PPRC1 PRC1 PRDX6 PROX1 PRSS21 PRSS27 PSMC4 PSMC6 PSPH PTER PTF1A PTGS2 PUDP QPCT RAB23 RAC1 RACGAP1 RASD1 RDH11 RGN ROR2 RPA2 RPIA RPS5 SAMD5 SAPCD2 SCARB1 SCD SCN8A SCP2D1 SCYL2 SDHAF4 SELENOH SERAC1 SERHL2 SERPINI1 SFTPD SGSH SHCBP1 SKP1 SLC13A2 SLC16A12 SLC16A13 SLC17A4 SLC17A5 SLC19A3 SLC22A23 SLC25A1 SLC25A15 SLC25A20 SLC25A3 SLC25A42 SLC26A11 SLC2A7 SLC2A8 SLC30A2 SLC36A4 SLC3A1 SLC45A2 SLC46A1 SLC6A11 SLC9B2 SLCO4A1 SMOX SMYD3 SNAI2 SOAT1 SOD3 SOX12 SPDL1 SPINT2 SPMAP2 SRL SRPK1 SRR SRRD SSPN SUGCT SV2A SVOP SYDE1 TAF12 TAGLN TBCA TBXAS1 TCF21 TENT2 TFPI TGFBI TGIF1 TH TINAGL1 TMEM205 TNNI2 TNNT2 TPM1 TREX2 TRIB2 TRPC4 TRRAP TTC28 TTF2 TTPAL TUBA1A TXN UAP1 UNC13A USH1G USP54 UST VDAC3 VEPH1 WIF1 WNT9B ZNF362

Column: pgen.1009112.s032.xlsx-UQCR-C2_diff_exp_genes-DIOPT_human_homologs
Genes (41): ABCC4 ABCG2 ACYP1 ARRB2 BBOX1 C1GALT1 CATIP CKS1B COX20 CYP27A1 DHDH DHRS11 DRC10 EFHC2 FAIM FAR1 HEXB HSPA1B LIPC METTL6 NENF NINJ2 PCK2 PER3 PHLPP1 PLPP2 PRSS56 PTER SKP2 SLC17A5 SLC25A32 SUSD2 TCP11L1 TEKT4 TFPI TWSG1 TXN UBXN2B UQCRC2 XDH ZNF423

Column: pgen.1009112.s037.docx-0-Table_R1_Summary_of_genetic_interactions_identified_with_16p12_1_homologs_in_Drosophila_excerpt_1
Caption: Submitted filename: Rebuttal_Pizzo_etal_2020.docx  Click here for additional data file
Genes (7): CDR2 DMD LAMC3 MOSMO POLR3E SETD5 UQCRC2

Column: pgen.1009112.s037.docx-4-; pgen.1009112.s035.xlsx-16p12_1_conenctor_genes-Start_gene; pgen.1009112.s035.xlsx-16p12_1_conenctor_genes-End_gene; pgen.1009112.s035.xlsx-EEF2K_VWA3A_connectivity-Unnamed_0
Caption: Submitted filename: Rebuttal_Pizzo_etal_2020.docx  Click here for additional data file
Genes (6): CDR2 EEF2K MOSMO POLR3E UQCRC2 VWA3A

Column: pgen.1009112.s035.xlsx-16p11_2_connector_genes-S5_File_Connectors_of_16p12_1_and_16p11_2_genes_identified_in_a_human_brain_network; pgen.1009112.s035.xlsx-16p11_2_connector_genes-Unnamed_1
Caption: **S5 File**  Connectors of 16p12.1 and 16p11.2 genes identified in a human brain network.(XLSX)  Click here for additional data file
Genes (25): ALDOA ASPHD1 CDIPT CORO1A DOC2A GDPD3 HIRIP3 INO80E KCTD13 KIF22 MAPK3 MAZ MVP PAGR1 PPP4C PRRT2 QPRT SEZ6L2 SPN TAOK2 TBX6 TLCD3B TMEM219 YPEL3 ZG16

Column: pgen.1009112.s035.xlsx-16p11_2_connector_genes-Unnamed_3
Caption: **S5 File**  Connectors of 16p12.1 and 16p11.2 genes identified in a human brain network.(XLSX)  Click here for additional data file
Genes (107): ACAN ACKR5 ACY1 AFF2 AGPAT1 AGPAT2 AKR7A2 ALPI APLP1 ARHGDIA ARHGEF1 ASH1L ATP5F1D ATP6V0B ATP6V0C BAG6 BBLN BLCAP BRF1 CA11 CAMK2B CAPNS1 CCT7 CDK16 CELSR3 CHAF1A CHPF CRYBB3 CXXC1 DDX23 DNAJC4 E2F1 E2F4 EFNB3 EFR3A EGFR ERBB2 FANCG FBXO2 FKBP8 GAA GABARAP GAPDH GNB2 GPI GRK2 GRN HTR6 IRF3 KAT7 KIF22 KIF2C LAMB2 LAMTOR2 LGALS3BP LIMK1 LRCH4 LST1 MAP3K10 MAPK11 MCM5 MCM7 MINK1 MLF2 MYO9B NPC2 NTRK3 NUP85 OTUB1 PDIA2 PFKL PFN1 PKM PKMYT1 PLA2G6 PLEC PLOD3 POLR2I POP7 PPP1CA PPP2R1A PRDM8 PRR14 PSMD2 RALY RGL2 RGS6 RNASEH2A RUVBL2 SASH1 SEZ6L2 SIX6 SLC11A1 SNAP25 SRRT STK24 STRN4 TAX1BP3 TM7SF2 TNK2 TRIM28 TRIM3 TROAP TSPY1 UBE2M WDTC1 ZYX

Column: pgen.1009112.s035.xlsx-16p11_2_connector_genes-Unnamed_4
Caption: **S5 File**  Connectors of 16p12.1 and 16p11.2 genes identified in a human brain network.(XLSX)  Click here for additional data file
Genes (131): ACKR5 ACTB ADRM1 ADSL AFF2 AGPAT1 AGPAT2 AKR7A2 ALPI ALS2CL APLP1 APRT ARFGAP1 ARHGDIA ARHGEF1 ATP2B2 ATP6AP1 ATP6V0B ATP6V0C ATP6V0D1 BCAP31 CA11 CAMK2B CAPNS1 CBL CCDC9 CCNA2 CCT7 CDK16 CFL1 CHD3 CHPF CLN3 CLPTM1 CRYBB3 CXXC1 DDX11 DDX23 DMWD DNAJC4 E2F1 E2F4 EGFR ERBB2 FANCA FBXO2 FKBP8 GAA GABARAP GNAO1 GNB2 GRINA GRN GSK3A HDAC5 HGH1 HGS HK3 ITSN1 KAT5 LAMB2 LGALS3BP LRCH4 LSM2 MAP3K10 MAPK11 MCM3 MCM5 MCM7 MINK1 MLF2 MRPL40 MYO9B NPC2 NTRK3 NUCB1 NUP85 OTUB1 PFKL PFN1 PKMYT1 PLCG1 PLD3 PLEC PLOD3 POLD2 POLR2E PPP1CA PPP2CA PPP2R1A PRDM8 PRR14 PRRC2A PSD3 PSMD2 PSMD3 PSMD8 RALY RBM10 RGL2 RGS6 RIN1 RUVBL2 SEZ6L2 SF3A2 SGSM2 SIX6 SLC11A1 SLC25A1 SLC25A11 SMARCA4 SMARCC2 SMARCD1 SNAP25 SOCS5 SPG7 STRN4 TAOK2 TAX1BP3 TIMP3 TM7SF2 TNK2 TRIM28 TRIP13 TROAP TSPY1 UQCRC1 UQCRQ VAMP2 WDTC1 ZYX

Column: pgen.1009112.s035.xlsx-16p11_2_connector_genes-Unnamed_5
Caption: **S5 File**  Connectors of 16p12.1 and 16p11.2 genes identified in a human brain network.(XLSX)  Click here for additional data file
Genes (115): ACAN ACTB ACY1 ADSL AFF2 AGPAT1 AKR7A2 ARFGAP1 ARHGDIA ASH1L ATP2B2 ATP6AP1 ATP6V0B ATP6V0C BCAP31 CAMK2B CAPNS1 CBL CCDC9 CCT7 CDC6 CDK16 CELSR3 CFL1 CHAF1A CHD3 CHPF CLN3 CLPTM1 CPSF1 DDX11 DDX23 DMWD E2F4 EGFR ERBB2 FANCA FKBP8 GABARAP GNAO1 GNB2 GPI GRINA GRK2 GRN GSK3A HDAC5 HGH1 HGS HRAS HTR6 IRF3 ITSN1 KAT5 KAT7 KIF22 LAMB2 LAMC1 LAMTOR2 LGALS3BP LSM3 LST1 MAP3K10 MCM3 MCM5 MCM7 MRPL40 NPC2 NUCB1 OTUB1 PFKL PFN1 PLA2G6 PLCG1 PLD3 PLEC PLOD3 POLR2E POLR2I POP7 PPP1CA PPP2CA PPP2R1A PRDM8 PSD3 PSMD2 PSMD3 PSMD8 RALY RBM10 RGL2 RUVBL2 SASH1 SEZ6L2 SF3A2 SGSM2 SLC11A1 SLC25A1 SLC25A11 SMARCA4 SMARCC2 SNAP25 SOCS5 SPG7 STRN4 TAX1BP3 TM7SF2 TNK2 TRIM28 TRIM3 TRIP13 TROAP UBE2M UQCRC1 WDTC1

Column: pgen.1009112.s035.xlsx-16p11_2_connector_genes-Unnamed_6
Caption: **S5 File**  Connectors of 16p12.1 and 16p11.2 genes identified in a human brain network.(XLSX)  Click here for additional data file
Genes (75): ACKR5 ADRM1 AFF2 AGPAT1 AKR7A2 ARHGDIA ATP6V0C BAG6 BCAP31 BLCAP CAPNS1 CCNA2 CDK16 CFL1 CHD3 CHPF CXXC1 DDX23 E2F4 EFR3A EGFR FANCG FKBP8 GABARAP GAPDH GNB2 GPI GRINA GRK2 GRN GSK3A HDAC5 HGS ITSN1 KIF22 KIF2C LGALS3BP LIMK1 LSM2 MCM3 MCM5 MCM7 MLF2 NPC2 NUP85 PFN1 PKM PKMYT1 PLA2G6 POLR2E PPP1CA PRDM8 PRRC2A RALY RBM10 RGL2 RIN1 RUVBL2 SEZ6L2 SGSM2 SMARCA4 SMARCC2 SMARCD1 SNAP25 SRRT STK24 STRN4 TAX1BP3 TM7SF2 TNK2 TRIM28 UBE2M UQCRC1 UQCRQ WDTC1

Column: pgen.1009112.s035.xlsx-16p11_2_connector_genes-Unnamed_7
Caption: **S5 File**  Connectors of 16p12.1 and 16p11.2 genes identified in a human brain network.(XLSX)  Click here for additional data file
Genes (43): AFF2 AGPAT1 ATP5F1D ATP6AP1 BRF1 CAPNS1 CHD3 CHPF DDX23 E2F1 EGFR GABARAP GRK2 GRN GSK3A HGS ITSN1 LAMTOR2 LIMK1 MCM3 MCM5 MCM7 NPC2 NTRK3 NUP85 PFN1 POLR2E PPP1CA PRDM8 RALY RBM10 RNASEH2A RUVBL2 SEZ6L2 SGSM2 SMARCC2 SNAP25 STRN4 TAX1BP3 TNK2 TRIM28 UBE2M WDTC1

Column: pgen.1009112.s035.xlsx-16p11_2_connector_genes-Unnamed_8
Caption: **S5 File**  Connectors of 16p12.1 and 16p11.2 genes identified in a human brain network.(XLSX)  Click here for additional data file
Genes (22): AFF2 AGPAT1 ATP5F1D CHPF DDX23 EGFR GABARAP GRN ITSN1 MCM3 MCM5 MCM7 NUP85 PFN1 PPP1CA RUVBL2 SEZ6L2 SGSM2 SNAP25 TAX1BP3 UBE2M WDTC1

Column: pgen.1009112.s035.xlsx-16p11_2_connector_genes-Unnamed_9
Caption: **S5 File**  Connectors of 16p12.1 and 16p11.2 genes identified in a human brain network.(XLSX)  Click here for additional data file
Genes (7): EGFR GABARAP MCM7 NUP85 PPP1CA SNAP25 WDTC1

Column: pgen.1009112.s035.xlsx-16p12_1_conenctor_genes-Connector_genes
Caption: **S5 File**  Connectors of 16p12.1 and 16p11.2 genes identified in a human brain network.(XLSX)  Click here for additional data file
Genes (16): ARF4 ARIH2 ATIC ATP5F1C CYC1 DKC1 DNAH7 DPP3 GEMIN4 MORF4L2 RPS6KA1 SLBP UBE2G1 UBE2N WDR77 YWHAQ

Column: pgen.1009112.s035.xlsx-16p12_1_conenctor_genes-Unnamed_4
Caption: **S5 File**  Connectors of 16p12.1 and 16p11.2 genes identified in a human brain network.(XLSX)  Click here for additional data file
Genes (19): ARAP1 ATIC ATP5F1C CDK4 CYC1 CYP2A6 DKC1 DPP3 HSPA5 MAP3K11 MORF4L2 PPP2R1A RNF11 SLBP TUBG1 UBE2D2 UBE2L3 UQCRC1 YWHAQ

Column: pgen.1009112.s035.xlsx-16p12_1_conenctor_genes-Unnamed_5
Caption: **S5 File**  Connectors of 16p12.1 and 16p11.2 genes identified in a human brain network.(XLSX)  Click here for additional data file
Genes (16): ARIH2 ATIC DMWD E2F4 GEMIN4 HYOU1 MYO9B PPP2R1A RNF11 RPS6KA1 SLBP TUBG1 UBE2D2 UBE2L3 UBE2N UQCRC1

Column: pgen.1009112.s035.xlsx-16p12_1_conenctor_genes-Unnamed_6
Caption: **S5 File**  Connectors of 16p12.1 and 16p11.2 genes identified in a human brain network.(XLSX)  Click here for additional data file
Genes (10): AGPAT1 ARIH2 CYP2A6 DMWD E2F4 MYO9B PPP2R1A TAOK2 UBE2G1 WDR77

Column: pgen.1009112.s035.xlsx-16p12_1_conenctor_genes-Unnamed_7
Caption: **S5 File**  Connectors of 16p12.1 and 16p11.2 genes identified in a human brain network.(XLSX)  Click here for additional data file
Genes (8): AGPAT1 ARIH2 CYP2A6 DNAH7 E2F4 MAP3K11 TAOK2 UQCRC1

Column: pgen.1009112.s035.xlsx-16p12_1_conenctor_genes-Unnamed_8
Caption: **S5 File**  Connectors of 16p12.1 and 16p11.2 genes identified in a human brain network.(XLSX)  Click here for additional data file
Genes (6): CYC1 CYP2A6 DMWD DNAH7 HYOU1 RPS6KA1

Column: pgen.1009112.s035.xlsx-Connector_gene_RVIS-Connector_gene
Caption: **S5 File**  Connectors of 16p12.1 and 16p11.2 genes identified in a human brain network.(XLSX)  Click here for additional data file
Genes (197): ACAN ACKR5 ACTB ACY1 ADRM1 ADSL AFF2 AGPAT1 AGPAT2 AKR7A2 ALPI ALS2CL APLP1 APRT ARAP1 ARF4 ARFGAP1 ARHGDIA ARHGEF1 ARIH2 ASH1L ATIC ATP2B2 ATP5F1C ATP5F1D ATP6AP1 ATP6V0B ATP6V0C ATP6V0D1 BAG6 BBLN BCAP31 BLCAP BRF1 CA11 CAMK2B CAPNS1 CBL CCDC9 CCNA2 CCT7 CDC6 CDK16 CDK4 CELSR3 CFL1 CHAF1A CHD3 CHPF CLN3 CLPTM1 CPSF1 CRYBB3 CXXC1 CYC1 CYP2A6 DDX11 DDX23 DKC1 DMWD DNAH7 DNAJC4 DPP3 E2F1 E2F4 EFNB3 EFR3A EGFR ERBB2 FANCA FANCG FBXO2 FKBP8 GAA GABARAP GAPDH GEMIN4 GNAO1 GNB2 GPI GRINA GRK2 GRN GSK3A HDAC5 HGH1 HGS HK3 HRAS HSPA5 HTR6 HYOU1 IRF3 ITSN1 KAT5 KAT7 KIF22 KIF2C LAMB2 LAMC1 LAMTOR2 LGALS3BP LIMK1 LRCH4 LSM2 LSM3 LST1 MAP3K10 MAP3K11 MAPK11 MCM3 MCM5 MCM7 MINK1 MLF2 MORF4L2 MRPL40 MYO9B NPC2 NTRK3 NUCB1 NUP85 OTUB1 PDIA2 PFKL PFN1 PKM PKMYT1 PLA2G6 PLCG1 PLD3 PLEC PLOD3 POLD2 POLR2E POLR2I POP7 PPP1CA PPP2CA PPP2R1A PRDM8 PRR14 PRRC2A PSD3 PSMD2 PSMD3 PSMD8 RALY RBM10 RGL2 RGS6 RIN1 RNASEH2A RNF11 RPS6KA1 RUVBL2 SASH1 SEZ6L2 SF3A2 SGSM2 SIX6 SLBP SLC11A1 SLC25A1 SLC25A11 SMARCA4 SMARCC2 SMARCD1 SNAP25 SOCS5 SPG7 SRRT STK24 STRN4 TAOK2 TAX1BP3 TIMP3 TM7SF2 TNK2 TRIM28 TRIM3 TRIP13 TROAP TSPY1 TUBG1 UBE2D2 UBE2G1 UBE2L3 UBE2M UBE2N UQCRC1 UQCRQ VAMP2 WDR77 WDTC1 YWHAQ ZYX
